Paper: PMC8578895
Source: Rummagene, which extracts columns of genes from supplementary tables. Genes are given as human symbols even where the study used another organism, and not in the table's order.

Column: Table_6.docx-0-Gene; Table_7.docx-0-Unnamed_0
Caption: Click here for additional data file
Genes (11): OST4 RPN1 MAGT1 STT3A OSTC TUSC3 DAD1 DDOST STT3B TMEM258 RPN2

Column: Table_9.docx-0-Gene_symbol
Caption: Click here for additional data file
Genes (46): SEC22A ACAD9 MRPS22 COX17 TFG DNAJB11 NDUFB4 HMCES BOLA3 RUVBL1 SERP1 PCCB ECE2 CALR SRPRB SEC13 DDOST MRPL3 ALG3 PDIA5 RNF7 PPIB SEC61A1 TPRA1 PRDX1 TK1 RAB7A ATP2C1 UBA5 MIX23 ISY1 RAB5IF EBP COPB2 MBD4 EEFSEC CNBP GMPS MRPS15 COPG1 ATP6V0B LRRC59 TIMMDC1 FAM162A MED8 ATP1B3

Column: Table_4.docx-0-Gene
Caption: Click here for additional data file
Genes (12): DDOST RPN1 KRTCAP2 STT3B TUSC3 DAD1 STT3A MAGT1 OSTC TMEM258 OST4 RPN2

Column: Table_3.docx-0-RPN1
Caption: Click here for additional data file
Genes (5): EIF2AK3 TBP BCL2 ATF6 RPN1
